Paper: PMC10337170
Source: Rummagene, which extracts columns of genes from supplementary tables. Genes are given as human symbols even where the study used another organism, and not in the table's order.

Column: 13046_2023_2740_MOESM1_ESM.pdf-2-Unnamed_0
Caption: The data generated in this study are available within the article and its **Supplementary data files**  Additional file 1: Additional methods. Additional Table 1. Phenotyping of murine immune cells. Additional Table 2. Additional adipokine array analysis of ascites from mice on low fat diet (LFD) or high fat diet (HFD). Additional Fig. 1. Pilot pre-clinical trial cohort of high fat diet (HFD) and chemotherapy response. Additional Fig. 2. Complete data from pre-clinical trial of HFD and chemotherapy response. Additional Fig. 3. Evaluation of immune cell staining in human ovarian tumors from patients with normal vs high body mass index (BMI). Additional Fig. 4. Additional immune cell and epithelial-mesenchymal transition (EMT) marker staining in human ovarian tumors from patients with normal vs high BMI. Additional Fig. 5. Evaluation of immune cell staining in murine tumors from mice on a control low fat diet (LFD) or high fat diet (HFD)
Genes (5): CCL2 ICAM1 IGFBP3 IGFBP5 IGFBP6
